Gene lists read by software from the paper's tables and supplementary files (Rummagene). Names were converted to human gene symbols, whatever the organism studied; row order is not kept.

Genes (211): ABCC10 ABCC5 ACER2 ACVR1C ADAMTS8 ADRB2 AHCTF1 ANKRD49 AP1S1 APBB3 ARHGAP28 ARPP19 ARRDC4 BACH1 BEGAIN BIN3 BRWD3 BZW1 BZW2 CASP3 CBL CBX5 CCNJ CCR7 CDC25A CDC34 CEMIP2 CEP120 CERCAM CHD4 CLASP2 CLDN12 CLP1 COIL COL3A1 CPA4 CRY2 DCAF15 DDI2 DDX19A DDX19B DLST DMD DNAJA2 DORIP1 DPP3 E2F5 E2F6 EDEM3 EDN1 EEA1 EEF2K EIF4G2 ELOVL4 ELP1 ENTPD7 ERCC6 ERGIC1 FBXL12 FBXO32 FGD6 FIGN FNDC3A FNIP1 FOXP2 FRAS1 FZD3 GALNT1 GAN GAS7 GATM GCNT4 GDF6 GNG5 GNPTAB HAND1 HDLBP HIC2 HIF1AN HMGA1 HMGA2 HOOK1 IGDCC3 IGDCC4 IGF1R IGF2BP1 IGF2BP3 INTS2 INTS6L IRS2 ITGB3 KCTD21 KLF9 KLHDC8B LAMP2 LGR4 LIMD2 LIMK2 LIN28B LIPT2 LRATD2 LRIG2 LRIG3 MAP3K1 MAP4K3 MAP4K4 MAPK6 MBTPS2 MED8 MGAT4A MIB1 MTDH MXD1 NAA30 NAP1L1 NDST2 NHLRC3 NME4 NME6 NOL4L NPHP3 NRARP NRAS OSBPL3 PAG1 PAPPA PARD6B PBX1 PBX3 PCGF3 PDPR PGRMC1 PIGA PITPNM3 PLA2G15 PLAGL2 PLD3 PLEKHA8 PLPP6 PNKD PPP1R15B PRMT2IP PRPF38B PRRX1 PRSS22 PRTG RAB11FIP4 RAB3GAP2 RALB RANBP2 RBMS2 RDH10 RDX RGS16 RICTOR RIMOC1 RIOK3 RNF20 RPUSD3 RRM2 SCD SEMA3F SEMA4C SESTD1 SLC20A1 SLC25A24 SLC25A27 SLC2A12 SLC5A6 SLC60A1 SLF2 SMARCAD1 SMARCC1 SNX16 SNX30 SOX13 SPATA2 SPRYD4 STK40 STX3 SUB1 TBKBP1 TET3 TGFBR1 TIA1 TMED5 TMOD2 TMPRSS2 TNFRSF1B TRIM41 TRIM71 TTLL4 ULK2 USP24 USP38 UTRN VCF1 WDR37 XKR8 YOD1 ZBTB5 ZC3H3 ZCCHC3 ZFYVE26 ZNF275 ZNF362 ZNF512B ZNF516 ZNF583 ZNF644 ZNF710
Column: aging-12-102765-s001..doc-0-target
Caption: included 3 miRNAs and 212 mRNAs in the ceRNA network of hsa_circRNA_402130 (Figure 5A, **Supplementary Table 1**)

Genes (409): ABHD13 ABRAXAS2 ACVR1 ADAM10 ADAMTS6 ADCY6 ADD3 ADGRG2 ADGRL2 AEBP2 AFDN AHCYL1 ALDH1A2 ANKHD1 ANKRD50 ANO4 ARF4 ARHGDIA ARMC1 ARRDC3 ASF1A ATP11B ATP6V1B2 ATP9A ATRN ATXN7 AUH AUTS2 BAG4 BBX BCL2L12 BDNF BET1 BLCAP BNC2 BNIP3L BRWD1 BTAF1 C12orf76 C2orf69 CA2 CAB39 CAMTA1 CASP7 CBFA2T3 CCDC117 CCDC6 CCM2 CCNG1 CCNT2 CCNY CD2AP CDC42BPA CDV3 CELF1 CEMIP2 CEP350 CFDP1 CFL1 CHIC1 CHST10 CHST7 CHSY3 CHUK CITED2 CLCN3 CLDN12 CLOCK CLPTM1L CNNM3 CNOT6L CORO1C CPEB2 CREBZF CRLF3 CSNK1G3 CTCF CTNNBIP1 CTTN CUL5 DCAF12 DCBLD2 DCUN1D4 DENND5B DENR DIP2C DMXL1 DNAJC6 DOCK3 DOCK9 DUSP5 EBF3 EGR3 EIF5 ELF2 ELL ELL2 ELMO1 ENC1 ENTPD5 EPAS1 ERLIN2 ETNK1 ETV1 EVI5 EXOC4 FAM171A1 FAM234B FAM91A1 FAS FBN1 FBN2 FBXO32 FBXW11 FBXW7 FMR1 FNBP1L FNDC3B FOXF2 FOXO3 FOXP2 FRS2 FUT4 GGNBP2 GIT2 GJA1 GLCE GLS GNPDA1 GOLPH3L GPBP1 GSK3B GXYLT1 HAS2 HEXIM1 HIC1 HMGB2 HMGN2 HNRNPU HOOK2 HOXA9 HOXD10 HS6ST2 HSPA12A HYCC2 IDH1 IGSF3 IL6R INPP5A INSIG1 INTS6 INTU IPMK IPO5 IPO8 IRF2 JARID2 JAZF1 KCMF1 KCNK5 KDELR1 KDM4A KDM6A KHDC4 KIAA1217 KLF3 KLF7 KMT5A KPNA1 KPNA3 KPNA4 KTN1 L1CAM LAMP1 LBR LHFPL2 LMTK2 LPGAT1 LRCH1 LRIG1 LRP5 LSM14A MAGI1 MAML1 MAP1B MAP3K1 MAP3K5 MAP4K4 MAPRE1 MARCKS MARCKSL1 MAST4 MAT2A MBNL2 MCFD2 MCM3AP MECOM MEF2C MEIS2 MET MEX3C MFAP3 MFHAS1 MITF MLLT1 MMD MSL2 MTF1 MYO1C N4BP1 NAA15 NACC2 NAP1L1 NCKAP1 NCOA6 NDFIP2 NEFL NEK6 NEK7 NFIA NPM1 NPR3 NPTX1 NR6A1 NSD2 NUAK1 NUAK2 NUFIP2 NUMB NUP50 ORMDL1 OSBPL8 OTUB1 PAIP2 PALS1 PBRM1 PC PCDH18 PCMT1 PCNX1 PDE4B PDE7A PDIA6 PKDCC PKIA PKP4 PLAU PLEKHA8 POM121 POM121C PPARGC1A PPIF PPIL1 PPP1CB PPP1R12A PPP1R13B PPP1R9A PPP3R1 PRDM1 PRDM10 PRP4K PRR14L PRTG PRUNE2 PTEN PTGER4 PTP4A2 PYGO2 RAB10 RAB11FIP2 RAB6B RAD23B RAI14 RASA1 RBM25 RBM47 RBPMS2 RCN1 RDX RECK REEP1 RETREG1 RETREG3 RNF208 RNF43 RNF44 ROBO2 RORA RPRD2 RRAS2 RTF1 RTN4 SAFB2 SAMD4A SATB1 SEC14L1 SEC24A SEMA6D SEPTIN7 SERINC5 SESN2 SETD7 SGK1 SGMS1 SGMS2 SH3BP4 SIRPA SIX4 SLC1A1 SLC25A36 SLC38A1 SLC39A9 SLC4A7 SLC7A1 SLCO3A1 SMS SNX27 SNX4 SOCS6 SP3 SPOCK1 SPOPL SPRY2 SSH2 STARD13 STAT5B STK4 STX12 STX17 SYNCRIP SYNJ1 SYPL1 TAB3 TACC1 TAF15 TAF4B TAPT1 TBC1D15 TBC1D9 TENT5A TET2 TET3 TGFBR2 TGFBR3 TGIF1 TIA1 TLK1 TMEM131L TMEM145 TMEM50B TMEM68 TMOD1 TMPO TNFAIP3 TNKS2 TNPO1 TNRC6A TNRC6C TOB1 TOP1 TOX3 TP53INP1 TP53INP2 TRIB1 TSNAX TUSC2 TXNL1 TXNRD1 UBA6 UBE2D1 UBE2O UBE2Q2 UBE2R2 UBE3C USP46 USP53 VAMP3 VAV2 VCAN VGLL3 VLDLR VRK3 WBP2 WDR47 WHAMM WIPI2 WNK1 XIAP YWHAG ZBTB2 ZBTB34 ZBTB43 ZBTB44 ZCCHC14 ZCCHC2 ZDBF2 ZEB1 ZFHX3 ZFHX4 ZFP36 ZFP36L1 ZMYM2 ZNF280B ZNF292 ZNF423 ZNF469 ZNF652 ZNF655 ZNF839
Column: aging-12-102765-s002..doc-0-target
Caption: and 2 miRNAs and 411 mRNAs in the ceRNA network of hsa_circRNA_072697 (Figure 5B, **Supplementary Table 2**)

Paper: PMC7041731
